Paper: PMC10130138
Gene lists read by software from the paper's tables and supplementary files (Rummagene). Names were converted to human gene symbols, whatever the organism studied; row order is not kept.

Column: 41598_2023_32153_MOESM1_ESM.docx-0-DNA
Caption: A total of **1**  Supplementary Information
Genes (22): BARD1, AKAP6, ARID1B, ATRX, ACVR1, ARID2, ARID1A, AIP, BRCA1, ADAM29, BCL3, ADGRG4, BRIP1, BRCA2, APC, BRAF, ALK, AKT1, ADGRB3, ATOH1, ATM, BCOR

Column: 41598_2023_32153_MOESM1_ESM.docx-0-DNA_1
Caption: A total of **1**  Supplementary Information
Genes (21): CHEK1, CDKN1A, CIC, CDKN2B, CDK6, CDKN1B, CD300C, CSNK2B, CDKN2A, CCND3, CDK4, CDH1, CDKN2C, CCND2, CREBBP, CDK12, CHEK2, CTDNEP1, CD79A, CBL, CCND1

Column: 41598_2023_32153_MOESM1_ESM.docx-0-DNA_2
Caption: A total of **1**  Supplementary Information
Genes (22): FANCL, DDX3X, EPHA7, ERCC2, EOMES, EYA1, FANCD2, ERBB2, DAXX, FANCA, CTNNB1, ERG, EMX2, DPYD, DICER1, ETV6, ABRAXAS1, EWSR1, EGFR, DKK2, DIDO1, EZH2

Column: 41598_2023_32153_MOESM1_ESM.docx-0-DNA_3
Caption: A total of **1**  Supplementary Information
Genes (22): FBXW7, FLG, FGF6, GPR101, FGF4, FUBP1, FAT1, GFI1, GNAS, FGF3, H2AX, FGFR1, GFI1B, H3-3A, GABRA5, FGFR4, GSE1, GLI1, GLI2, GAD1, FGFR3, FGFR2

Column: 41598_2023_32153_MOESM1_ESM.docx-0-DNA_4
Caption: A total of **1**  Supplementary Information
Genes (22): KMT2D, KDM5C, KLF4, IDH1, JUN, KCNA1, HRAS, KDM6A, H3C3, KIT, MAB21L2, KHDRBS2, HHIP, MAP2K1, KBTBD4, MACF1, IDH2, JAK1, KMT2C, KRAS, H3C2, IMPG2

Column: 41598_2023_32153_MOESM1_ESM.docx-0-DNA_5
Caption: A total of **1**  Supplementary Information
Genes (22): MSH6, MSH2, MAPK3, MAPK1, MYB, MYBL1, MED12, MDM4, MN1, MEN1, MAP2K2, MSH3, MLH1, MYC, MSH5, MET, MYCN, MSH4, MLH3, MTOR, MDM2, MRE11

Column: 41598_2023_32153_MOESM1_ESM.docx-0-DNA_6
Caption: A total of **1**  Supplementary Information
Genes (22): NEGR1, PIK3CA, PDGFRA, NF2, NRL, NTRK2, PDGFRB, NPR3, NOTCH2, OTX2, NTRK3, MYL1, PMS2, NRAS, NTRK1, PDZD2, NOTCH3, NF1, NOTCH1, PALB2, POLD1, PMS1

Column: 41598_2023_32153_MOESM1_ESM.docx-0-DNA_7
Caption: A total of **1**  Supplementary Information
Genes (22): RAD51D, POLQ, PTPN11, RELA, RB1, RGPD3, POLE, RAD51B, RET, PTCH1, RBM24, PPM1D, PRKAR1A, PRDM6, ROS1, PTCH2, PTEN, SETD2, RAD54L, PPP2R2A, PRKCA, RAD51C

Column: 41598_2023_32153_MOESM1_ESM.docx-0-DNA_8
Caption: A total of **1**  Supplementary Information
Genes (22): SMARCB1, SMARCA2, STAG2, SMARCA4, SFRP1, SMAD2, STAT6, SMARCE1, SYNCRIP, STK11, TBR1, TCF4, TP53, TERT, SHH, STAT3, SUFU, SSTR2, SMO, TRAF7, TNC, SMAD4

Column: 41598_2023_32153_MOESM1_ESM.docx-0-DNA_9
Caption: A total of **1**  Supplementary Information
Genes (9): UNC5D, VHL, ZIC1, TSC1, ZMYM3, TSC2, WIF1, USP8, YAP1

Column: 41598_2023_32153_MOESM1_ESM.docx-0-RNA
Caption: A total of **1**  Supplementary Information
Genes (21): EGFR, BCOR, DDIT3, BRAF, AXL, EWSR1, FOXR2, GFI1, ERG, ERBB4, CIC, ETV4, FGFR3, ETV1, FGFR2, FOXO1, GFI1B, ALK, FGFR1, FUS, DDX31

Column: 41598_2023_32153_MOESM1_ESM.docx-0-RNA_1
Caption: A total of **1**  Supplementary Information
Genes (21): RAF1, PPARG, NUTM1, PCSK5, NRG1, RELA, RET, NTRK2, HMGA2, MET, PKD1, NTRK3, PRKCA, PIK3CA, PDGFRA, SLC44A1, NTRK1, PDGFRB, ROS1, MYB, MN1

Column: 41598_2023_32153_MOESM1_ESM.docx-0-RNA_2
Caption: A total of **1**  Supplementary Information
Genes (8): NSD2, YAP1, TGFBR3, STAT6, SS18, TFE3, TAF15, TTYH1
